Paper: PMC5260944
Gene lists read by software from the paper's tables and supplementary files (Rummagene). Names were converted to human gene symbols, whatever the organism studied; row order is not kept.

Column: emss-71057.nxml--Unnamed_0
Caption: was the best fitting model for both generalized trust and trust in friends (see **Table 2**)  Model Fitting Results for Generalized Trust and Trust in FriendsG1G2G3F1F2F3
Genes (13): BAG6 ATP5PF MSH5 CLIC1 F7 F3 F8 F9 F5 GPANK1 PRB3 F2 C6orf47
